Paper: PMC4611071
Source: Rummagene, which extracts columns of genes from supplementary tables. Genes are given as human symbols even where the study used another organism, and not in the table's order.

Column: main.nxml--Target
Caption: 17 candidate protein targets with relevance to these processes and with associated confirmatory screens (**Table 1**)  Selected PubChem Bioassay Target Panel and Associated Compounds Identified as Relevant to Telomere-Dysfunction Process Network Profiles Generated in HCT116 Cellsp21p53WEE1INCENPIL8ATMMTORC1HSP90DNMT1BLMMDM2RECQL1SENP1VDREIF4ERAD54JMJD2A
Genes (14): ATM, ATRX, BLM, CXCL8, DNMT1, EIF4E, INCENP, KDM4A, MDM2, RECQL, SENP1, TCEAL1, VDR, WEE1
